Source: Rummagene, which extracts columns of genes from supplementary tables. Genes are given as human symbols even where the study used another organism, and not in the table's order.

Genes (24): HLA-DQB1 RSPRY1 LPA DYNC2H1 H2AZ1 WDR74 AMBRA1 ABCG8 DDX1 SCAF8 FAM227B GARIN1A ATP2C1 SUPT6H HRNR RALGPS1 TTLL5 AK9 PTPRA RNF38 RSF1 DRC10 RANBP2 KATNAL2
Column: msae192.nxml-Table_2-Locus

Paper: PMC11452351
